Gene lists read by software from the paper's tables and supplementary files (Rummagene). Names were converted to human gene symbols, whatever the organism studied; row order is not kept.

Genes (409): COL1A2, PCSK1, SLC46A3, DOCK11, THAP2, PTPRO, UHMK1, TSPAN5, LTBR, SOX17, PTPN4, AGPAT3, GRIA3, ITM2B, IGF2R, YBX3, DIAPH1, SYN2, USP9X, PDE7B, SYNJ1, NBR1, NPHP3, KCNJ3, NEU1, OTUD6B, TMEM184C, BLOC1S2, EIF4A2, PURB, SLC25A34, IKZF1, RHOBTB1, MAGI1, LRRK2, RGMB, PCSK6, RAB5C, PRKAR2B, PDGFRA, ZDHHC8, NT5E, TRMT5, SMG1, ZCCHC14, LAMC1, ZZZ3, ZNF654, RABGEF1, PTPN18, APOBEC4, ESR1, MIA3, CCDC88A, PDE10A, ATP2A2, MEX3B, EGLN2, FBXO41, AEBP2, MREG, LGI1, STAG2, LIN54, MYO1C, TMOD3, STK10, AFAP1, GDF6, ATG2B, SMC1A, NEURL1, F3, ZHX1, NCOA4, TMSB10, CASD1, GLS, RAP2B, HNRNPU, NR3C1, IPO9, IL17RD, COL3A1, NAB1, PBX3, HECW2, ACLY, PLPP1, MIPOL1, CNP, ETV1, SOCS5, EGFR, BTG2, FRMD4B, C5orf15, PER2, SNRK, ABCC4, PAX2, RAB34, SPEN, ZNF354A, EEF2, ATP7A, CIT, MAP4K5, VTCN1, CBLB, CNTNAP2, ZNF566, JOSD1, DGKH, EPS8, TPM4, NR4A3, AFF2, CYP26B1, ERICH3, FHDC1, TBX5, CTSC, FNDC3B, ACSL4, NOG, TNXB, VASH2, CAST, PHYHIPL, PTPN13, NCALD, TEK, ZFAND5, FGF7, ADORA2A, BCLAF3, DOCK9, HMGN1, RAB5A, ACTG1, HIPK1, CYB5B, PDE4D, PANK3, SEL1L, BECN1, USP14, CHIC1, UBE2D2, ZMYM4, PPP2CA, CBL, RBPJ, MAPRE1, STC2, PRKAB2, ZFP36L1, VAPA, CPEB4, PDK4, TSC22D1, EDN1, PHTF2, TTN, ARHGAP28, SGCD, ABHD3, KMT5B, SUPT16H, TAPBP, CYRIA, RNF141, SLC25A12, STX2, UBE2W, CCL2, CTTN, KANK1, STK40, UBE2D3, DPY19L3, PTGER4, PTPRM, ARHGAP5, FAM135B, RBM25, ST13, TET1, RBL2, CNGB3, HSPA8, FAHD1, SEMA4D, AFF4, AGO4, RSPO1, LRAT, RPL15, SAMHD1, DLX6, LPAR1, MTDH, LAMA2, TMEM26, ITPKB, USP25, VMP1, PCM1, RFTN2, CAPZA1, NUP210, ABL2, GAP43, PICALM, PIP4P2, KIF3A, COL5A3, GTF2I, SPECC1L, SNX16, PTPN3, USP37, SLC12A5, PGK1, KCTD7, BIN3, HSPA13, SORT1, TAF15, MGA, VGLL3, ITGA4, TLN2, TSPAN3, SULF1, FKBP3, GNA13, APP, RPL23A, SHROOM3, SPPL2B, ASPH, SPRED1, ABCE1, ARPC5, PIK3CA, GNE, DLG5, CHGA, ZKSCAN8, RAB32, PRNP, SLAIN2, MAP3K4, ST8SIA3, FAM217B, CEBPA, FBN2, TSPAN9, MN1, HERC3, PDLIM5, NFKBIZ, GADD45A, ALCAM, TLK2, SDC2, RPS6KA5, ZNF322, EXOC5, BCOR, SLC2A12, RPS6KA2, NOVA1, SMAD4, SNIP1, ATAD2B, MEDAG, TFCP2L1, PPARGC1A, PPP3CA, LENG8, NUDT13, ATP13A3, NR6A1, AKAP6, SLC16A6, LRRC58, BACH2, STX12, IRF2BPL, DUSP1, PAQR3, CLOCK, PLXNC1, SH3PXD2B, MIGA1, RBMS1, PDE5A, AXIN2, ACVR2A, VDAC1, SMARCAD1, SMARCA2, RYR3, ADNP, SPARC, ADGRF5, SWT1, COL12A1, NRP1, ISL1, MAT2B, C1orf21, CDC42BPA, KY, HIPK3, DCP1A, MAP6, PPP1R3B, PCLO, KIAA1549L, SYTL2, CASR, COL1A1, ZFHX3, SLC25A6, PCDH7, QKI, FBN1, PELI1, RFX1, FKBP5, CNR1, REPS1, GDE1, ERC1, ZNF641, PRDM4, COL5A2, RGS7, RCAN2, F11R, BCAT1, XKR6, ZDHHC18, TMEM106B, RGS6, HIVEP1, MAP7, NFATC1, CPD, ARHGAP26, CXCL12, PACS1, DLC1, PABPC1, SEMA5A, TLL1, HOXC8, CDC14B, KLF9, GDAP2, USP24, SPTBN1, GIGYF2, GNS, MOB1B, VPS4B, KHDC4, CARF, RNF19A, NR2F6, CREBZF, PLEKHA5, OTUB2, KIF5B, EIF4E3, DPYSL3, SOCS4, PRRC2A, ARX, BCL2L11, SLU7, CREB1, MLLT6, BIVM, NUP153, BRWD3, TASOR, IQGAP2, SNAPC1, PUM2, EDNRB, RAD50, RAB35, SATB1, TRDN, PKHD1, MAP4K3, KLHL5, ARFIP1, GNB4, DENND6A, JMY, DCN, USP31, RNGTT
Column: pone.0043741.s011.xls-Sheet1-symbol
Caption: corresponding relationships between miRNA target genes and genes with differential expression profiles were found (**Table S7**)  The intersection gene between target gene and expression profiles. (XLS)  Click here for additional data file

Paper: PMC3427155
